Paper: PMC6862866
Source: Rummagene, which extracts columns of genes from supplementary tables. Genes are given as human symbols even where the study used another organism, and not in the table's order.

Column: ijms-20-05453.nxml--Surface_Membrane_Antigens_of_MPs_Reflecting_Their_Cell_of_Origin
Caption: antigens of their parent cells, owing to which their origin can be determined [2,3,4] (**Table 1**)  Cells of origin of microparticles and their clusters of differentiationCD41, CD41a, CD42a, CD42b, CD61, CD62p, PS, TFCD31, CD51, CD62e, CD105, CD144, CD146, PS, TFCD235aCD45CD14, PS, TFCD66bCD4CD8CD20
Genes (5): CD8A, GYPA, CD4, PTPRC, CEACAM8
